Paper: PMC6400843
Source: Rummagene, which extracts columns of genes from supplementary tables. Genes are given as human symbols even where the study used another organism, and not in the table's order.

Column: Table_1.xls-Sheet1-Unnamed_1
Caption: sequencing data from 176 TCGA PDA samples. Clustering analysis of glycolytic genes expression data (**Supplementary Table 1**)  Click here for additional data file
Genes (41): PGM1, PGM5, GAPDHS, ENO2, PFKFB3, PFKL, PGAM5, HKDC1, GPI, HK2, PGK2, PGAM1, GCK, ADPGK, CDKN2A, PGK1, ALDOB, BPGM, PFKFB1, ENO3, PFKFB2, ENO1, LDHB, PFKFB4, PGM2, HK3, ALDOA, MYC, GAPDH, PKLR, TP53, FBP1, KRAS, LDHA, ALDOC, TPI1, PFKP, PFKM, PGM3, HK1, SMAD4

Column: Table_10.xlsx-Foglio1-Table_reporting_the_results_from_the_differential_expression_analysis_of_genes_belonging_to_the_Pentose_Phosphate_Pathway_PPP_and_to_the_Tricarboxylic_Acid_Cycle_TCA
Caption: Gly tumors while four TCA cycle genes showed an altered expression in these tumors (**Supplementary Table 10**)  Click here for additional data file
Genes (46): MDH2, ME2, SDHB, DERA, ME3, DLAT, RBKS, NNT, MDH1, RPE, OGDHL, IDH2, SUCLA2, TIGAR, FAHD1, SDHC, OGDH, PDHB, SDHA, IDH3B, PGM2, ACO1, SDHD, FH, SUCLG2, DHTKD1, H6PD, TKT, TALDO1, PGAM1, G6PD, IREB2, SDHAF2, CS, SUCLG1, DLST, IDH3G, IDH1, MDH1B, PGD, RPIA, ACO2, PGLS, IDH3A, SHPK, PDHA1

Column: Table_10.xlsx-Foglio1-Unnamed_1
Caption: Gly tumors while four TCA cycle genes showed an altered expression in these tumors (**Supplementary Table 10**)  Click here for additional data file
Genes (48): DHTKD1, SHPK, ACO2, DERA, OGDH, TIGAR, DLST, MDH1, PGAM1, FH, SUCLG1, ACO1, SDHC, IDH3B, FAHD1, IDH2, PDHB, SDHB, IREB2, DLAT, PDHA2, RPIA, PGM2, SDHAF2, SUCLA2, TALDO1, MDH2, OGDHL, G6PD, CS, SUCLG2, MDH1B, IDH3A, ME3, RPEL1, ME2, IDH1, SDHA, RPE, PDHA1, H6PD, TKT, NNT, PGD, PGLS, IDH3G, RBKS, SDHD

Column: Table_5.xls-A_DE_regulators-Unnamed_1
Caption: (PPARG) which were the most up-regulated TFs in the Gly subtype (Figure 2D and **Supplementary Table 5A**)  Click here for additional data file
Genes (45): TRAF3IP3, NFATC2, LMO2, PPARG, RCC1, NDN, HSPD1, BMAL2, ENO1, HHEX, BCL6B, IKZF1, SMARCA2, FOXM1, NKX2-3, H2BC5, PBX3, H2AZ1, STAT4, KIF2C, AKNA, HEYL, BHLHA15, IRF4, HLF, RBPJL, BCL2, APLP2, SOX18, OVOL1, STAT5B, FOXL1, ZBTB16, HSF1, NR1D1, NEUROD1, TBX6, FOSL1, RCOR1, GRHL1, E2F1, VTN, ZNF189, KLF15, CERS4

Column: Table_5.xls-C_FOXM1_Correlated_genes-Ensembl_ID
Caption: (PPARG) which were the most up-regulated TFs in the Gly subtype (Figure 2D and **Supplementary Table 5A**)  Click here for additional data file
Genes (1360): REP15, FBXO24, ECT2, MTMR10, SPATA2, PLEKHG6, EYA2, BHMT2, OTUD7A, ABCF2, H2BC7, UBE2S, CDK16, OR6K2, ARMC10, TKT, TGFBI, DDIT4, GCM2, RAB15, RAMP3, ASPH, HHIPL2, WDHD1, RFT1, CMTM7, EIF2AK1, NUSAP1, COLGALT1, RBBP7, OIP5, SPICE1, RPRD1B, PLGRKT, PTPRF, ESCO2, SNX5, UBE3C, SMC4, KIFC1, BYSL, ZYG11A, KRT5, BIRC5, COPB2, NMD3, SMPD1, ASB17, ENTPD6, CKS1B, KNSTRN, TPI1, MET, ATAD2, CDCA5, PDE1A, SKA3, SLC2A4RG, ESRP1, CHD4, PLOD3, PGAM5, TNPO3, TMEM39A, TOP2A, PRB3, ZNF853, METAP1, SLC7A11, GAR1, IARS1, RABGGTB, MFSD2A, B4GALT5, SEM1, KIF20B, FBXO5, NANS, RHNO1, KIF18B, TNNI2, CSTF2, FANCB, PSMA5, FZD9, COQ2, SPINK4, PABPC3, SLC5A3, OSTC, MTERF3, SMARCC1, RCE1, PFKFB4, TMEM69, DLGAP5, KPNA2, C1orf74, GP9, ITLN1, SERP1, RFTN2, RHBDF2, MYRFL, RAD51AP1, E2F8, FHIP1A, CUL1, SASS6, E2F7, ADGRE5, OR4D10, JAM3, FSCN1, ACOT7, ZP3, USP39, HSP90AB1, CDC7, RASD2, PSMD7, MRPS6, FIP1L1, WDR62, YBX3, MIX23, BFSP1, PRKN, NPFFR1, NDRG2, UBE2T, CDC25B, DEPDC1, PDHX, CIT, EZH2, CAD, FFAR2, FAM114A1, CALML3, HGH1, GOLGA6L25, FERRY3, APOBEC3B, LRRC59, DPH2, STEAP1, TIMMDC1, E2F2, USP5, MS4A15, PSMB2, MCM7, NAP1L3, TIGD2, MAP3K12, TESMIN, TIGAR, OTUB2, PTTG1, IGFALS, PYCARD, BRCA1, PPIE, MCM8, LRRIQ4, KIF20A, BZW1, HSPA2, CDCP1, ARFIP2, ITFG2, ELOC, TAL1, ZDHHC9, CCDC192, RCCD1, TRIT1, CDC25A, STX19, C16orf90, MAGOHB, PDPR, EMD, TPX2, HES2, MAGOH, XRCC3, RPA3, SLC39A11, TUBA1B, TIMCC, OR51A7, TUBB4B, RUMY3, PLXNA1, LTBR, NCAPH, TCOF1, TEDC2, LPIN2, FASTKD4, ST6GALNAC1, GAPDH, ICAM5, CDCA3, GNE, KISS1, DDX27, NUP37, LRRC26, GMPS, OTX1, GALNT12, POLA1, MMS19, UBE2C, RBFOX1, CMIP, HDGF, FAM221B, NEMP1, RHCG, KATNB1, CCNB2, ERC1, DARS2, RSRC1, FEN1, CCL24, ODF2, TOPBP1, ZFTA, AURKA, SERPINA2, MMACHC, ZNF879, SYCP2L, PRPSAP1, TTC7A, PCNA, DOP1A, POLA2, USP31, CLEC2A, GALNT3, C12orf57, TMED2, NECTIN1, DBF4, LSM4, RRM1, NRDC, HNRNPA2B1, OPRK1, PPCS, MAPK6, SOBP, CARS1, DAZAP1, TNIP2, SYT10, NAA15, DCP1B, ORC6, POLD2, IDH2, CDCA2, SEC61A1, UTP14A, A2ML1, TRAIP, ZNF154, DRP2, KLHL32, CEP68, SLC35A2, THOC3, RCC1, MTCH2, TONSL, RAB22A, CSE1L, WIPI1, ITGB4, KMT5A, LIN9, SLC39A8, IQCM, ASPM, NUP85, GUCA2A, TULP3, BUD23, CCDC174, ACSS3, ZNF135, CMAS, MELK, AGO2, SNRPB, GANAB, GRK2, TFG, IER5, ATIC, ALG1, SMC2, DNA2, GALNTL6, RUMY4, PHGDH, LSM5, MXD3, EFTUD2, MRPS22, TMEM132C, TMEM44, TEAD4, MYADML2, DNAJB11, MOGS, PEDS1, CHEK2, HAT1, PCSK9, TMPRSS11D, DNAJA3, SLC35D4, MRPL51, SPC24, ATOH1, CCNF, ATP2C2, DROSHA, NSMCE3, TK1, ANXA6, SPATA12, C9orf40, MASTL, TM7SF3, KIF14, PPM1G, MAPKAPK5, CALR, RUVBL1, KLK12, HASPIN, RARS1, EID1, COPG1, SRP72, NIF3L1, HNRNPAB, SLC39A7, CYCS, CENPF, HSPE1, SLC35F2, NUP54, VRK1, RAB11FIP2, ARL4A, TAAR1, NUTF2, GID8, TYW1, RAB2A, IFRD2, SNED1, OTX2, NOB1, YBX1, YARS2, MCM10, RFC5, AIMP2, SHCBP1, UGT2B7, PHKA1, TMEM39B, KDELR3, PLK1, BUB1B, IZUMO1R, CSNK2A2, MED8, LAS1L, CDT1, MRRF, INMT, C1orf226, GPR37, NUP205, PSMC3IP, PRKG2, CENPI, ZNF282, MTFR2, CIP2A, MCM4, AURKB, LRRC31, AIFM3, PUF60, PRPS2, ABCA4, DRC9, PLVAP, RALY, ERCC6L, TICRR, SH3TC2, ARL6IP6, ADGRA2, SLC52A2, PTBP1, CTPS1, SLC25A13, TRAF7, FFAR4, FTCDNL1, GNA15, POLG, SLC17A9, CDCA4, KIF18A, PUM3, POU6F1, TPSG1, ANKRD6, GDE1, MUC2, POR, NASP, PRIM1, PSMA4, FAM3D, ITGA3, AP3S1, LGALS4, PYGL, SRSF9, HROB, TFAP2A, MEAK7, RUSF1, LDHA, GSTM5, HMGB2, UBE2V1, GSS, RPN1, ZNF25, IQANK1, TIMM8A, FAM181A, ZMYND19, JPH1, HPCAL1, TNFRSF1A, DHODH, ERP44, CCNA2, USP36, PMAIP1, KCNJ18, NOC2L, GPR87, HCAR3, PARP11, SPINK14, YARS1, CACNA1F, MRPL15, CCNB1, TUBA1C, XPO5, ACTL6A, ZNF527, DSN1, PNMA8B, NPM1, RUMY2, HPN, GAGE13, SLC22A23, GINS2, ENY2, FAM111B, LIG1, MDH2, DNAJC2, SND1, FBXO45, PRIM2, EXO1, ZNF341, CHCHD3, TOP1, SNRPA1, PPIL1, CENPU, FAM114A2, TSHZ2, PPP4R1, CDCA8, EGFR, ZNF569, ENO1, BCKDHB, DTYMK, PTMA, ANO2, SHE, CD81, GPRC5C, DNPEP, TPBG, RBBP8, COL16A1, INTS1, CELSR1, RAP2B, INTS14, PYCR3, EBNA1BP2, EIF3M, ST3GAL4, KRT20, TTK, ZSCAN26, WFDC3, LHFPL7, ZWILCH, CDX1, NUP155, DONSON, SET, IQGAP3, ZNF367, ZNF695, ATN1, CKAP2L, MTBP, CYC1, MRM2, MIS18A, PDGFA, PDXK, ZSCAN18, TXNDC12, COL7A1, TGIF1, TRIM28, MOCS1, TMEM184B, SEC61G, PSAT1, TERT, PRODH, CNTNAP2, PMM2, FANCI, ESYT2, RWDD1, CLDN12, MYBL2, MRPL13, ERFE, CCT4, S100A2, PRICKLE3, LMNB2, BORA, NXPE1, H2BC11, EMG1, RCC2, ZNF329, SMCO2, NUCLEOLIN, LRR1, TLX3, SCRIB, ARHGAP11A, EME1, CENPK, ARRB1, DAZ2, ACSS2, KIF2C, USP51, PRKDC, RDM1, PON1, CKS2, HK1, EFL1, NTF4, APOBEC1, DPM1, SSRP1, LYPD8, MUC12, IL36RN, CREB3L1, PSMC3, SLC6A7, ADRB1, MYCL, BRINP3, CPSF3, STIP1, STYXL1, DOLPP1, TMEM221, NSD2, TNFSF12, EIF3H, HOXB13, ZNF215, RAD54L, WDR25, ZFP64, RNF114, PTCHD1, COA7, RACGAP1, TECTA, RAD21, SH2D5, FOXM1, PDXDC1, PSMC2, FGF9, RBL1, MSH2, BCAS1, ZNF454, SRI, CCDC83, ACSM4, TMEM89, CCND2, METTL23, S100A16, GJA8, CCT2, NAALADL1, PRR11, ZWINT, JAGN1, WNT5B, TPD52L2, TBC1D2, ATXN2L, RAI2, IZUMO2, PLPP1, MT1B, ORM1, ZNF598, STK31, DNAJB6, CDC25C, AFAP1, RAB27A, CARMIL1, RYK, PRC1, STIL, MAF1, GTSE1, ADGRD1, RIPK4, HELLS, CAPNS2, KRT18, ANP32B, ABHD11, SMIM31, LSG1, LPCAT3, RNPS1, KRT6A, BOLL, KNTC1, CEP55, NUDT1, JAZF1, PLP2, CDH7, HS3ST3A1, HCAR2, NUP62, SMARCD3, EIF4A3, SHMT2, TROAP, ZNF660, NUP188, H2AX, KDELR1, PSMA7, BZW2, C8orf76, NVL, XRCC2, COG4, ERGIC2, TUBA1A, CHCHD2, TMEM214, PHRF1, IFT140, GRXCR2, STRAP, ANO10, ESPL1, CDC20, MB, DTL, JSRP1, SLC6A9, CCDC34, ETV6, PPAT, RUMY1, RNF148, RNF26, CPSF4L, PRPF4, KARS1, DERL1, RANBP1, FAM8A1, GLRB, FOXK2, CABLES2, GALK1, PKD2, BOP1, BMERB1, CLDN7, TARS1, SPSB2, CHEK1, SCLT1, CMSS1, SEC13, WDR76, PPIH, RDH16, FAM110A, CDKN3, SP5, NEIL3, DNAJC9, KIF15, SAAL1, TMPRSS7, ISCU, WDR4, TBC1D31, CLMB, RIBC2, MRPL30, FBXL14, NCAPD3, TAPBPL, CHRD, TP73, TMED3, SPDEF, DHX15, PKP2, ALYREF, SHARPIN, RCN1, RRP1, PDF, MTHFD2, GLI1, B4GALNT2, ZFP28, BCAR3, NEMP2, BEND3, RNF141, ZDHHC12, ANLN, B3GNT7, ASCC1, SF3B3, RIOX2, H2AC16, PSMD3, EARS2, AFMID, CBX3, GART, RFWD3, BEST2, CDC6, CCDC60, TESK2, ZNF835, CAMK1, MEIS1, LRPPRC, CCDC18, KNL1, NXPE2, CENPN, XPNPEP1, ING4, C5orf34, MCM5, TFB2M, ARMCX1, DLG5, HTATIP2, UBN1, TRIM72, TM9SF4, UTP4, SYNGR2, CCT6A, POFUT1, RNASEH2A, ADIPOR2, MYL12A, HRC, SUV39H1, CKAP2, SPIN4, E2F4, PIF1, PLEC, GJB3, MRPS10, TBXT, AHCY, TRIML1, CHAF1A, YRDC, INSL4, DSC3, NDUFA9, GALNT9, CNTN4, PRELID1, MLF2, PTPRE, SRP68, NSUN2, DHFR, ABHD17B, HMGN1, XK, CTNNBIP1, GMPPB, KIF4A, PUS7, CPAP, ZBTB47, CENPH, DSCC1, DCLK2, MTFR1, GTF2F2, ATAD3A, CLSPN, KCNK18, POP1, SRSF8, SCNN1A, TBX10, CDK2, WNT3A, BRIP1, IL4R, AGR2, KLK15, KRT74, NAV2, NXPE4, MMS22L, HID1, ST6GALNAC2, CD9, VDAC1, IRS2, GRHL2, KIF22, GNG7, TTI1, DCAF13, FIGNL1, C1RL, ESX1, RMDN2, AUNIP, SPAG5, MGME1, SLC75A1, MRPL3, EPHB4, CBX2, ZNF384, KDM5A, PKP1, DIAPH3, CENPL, INTS13, STAT5B, UBE2V2, TNRC18, EHF, NCAPD2, LIX1L, GINS1, PPIB, MND1, MIA3, GPSM2, FAT2, REEP4, ANXA8, RFC2, ABCE1, CPQ, FANCD2, CDC45, HMGB3, CLCA1, RAE1, TXNDC5, SLC46A3, PARPBP, MTHFD1, NFE2L3, IL31RA, DERA, EIF4G1, EIF3B, YWHAZ, USP28, SEC16A, DISP1, NUDT15, IRAK1, ZNF568, MRPL37, DHX32, MED30, CHST5, NUP93, RPL10L, TYMS, FTSJ1, GPN1, OR4D6, ZFP2, CASK, POC1A, YEATS2, LMNB1, PLEKHG3, ATAD5, RECQL4, ANO9, SDR16C5, ANXA8L1, GTF3C2, PDIA3, CEP85, PUS1, ALG3, ANKK1, CCND1, B3GNT6, SPDL1, RAD23A, H2BC4, PIM3, BMS1, OSER1, CIB4, AKNAD1, EXOSC2, DCLRE1B, H3C12, B3GNT5, FRYL, FAR2, ABITRAM, PARD3, GUCY2D, PKMYT1, BUB1, MAP2K3, IRX3, SLC38A1, MORC2, MAN1C1, NAA50, GGCT, BCL2L12, GINS4, CLDN3, PHF5A, ATL2, RRM2, WBP11, ZW10, BMAL2, MRPL17, SMARCA4, ESRP2, PEX5, ZNF582, SHD, GALK2, TGM2, CMTM6, GINS3, AGAP3, ZGRF1, RCBTB2, UNG, PBK, GCSH, PSMD14, TOMM40, KIF11, NUDCD1, MSH6, SACK1H, IRF6, DYRK4, MRPS18A, ZFP30, CLRN3, SMS, SGO2, COPS7A, NEDD4L, PRELID3A, FBXW5, ORC1, NDC1, DDX11, STK35, BLM, MAZ, C3orf52, NOP2, BRIX1, CKAP5, RAD18, HMG20B, PDIA6, KIF24, RPN2, ZNF570, RFC4, GGH, ALDOA, MCM6, MYO19, CKAP4, TRAP1, ZBED3, UHRF1, EMP2, FGFR1, SGO1, RAD52, NOA1, RAB3D, HMMR, RAN, GARS1, OR4E1, REG4, ARL9, TFAP4, BHMT, GALNT7, MAD2L1, FANCE, HRH1, TNS2, TIMELESS, LPAR5, NFATC2IP, DTX2, TRIML2, ZNF383, ASF1B, RHBDL3, PTPN2, ZDHHC13, NISCH, HSPD1, RNF180, INCENP, CPNE1, SIAH2, SLFN13, IGFBP7, METTL4, FOLH1, ZNF354C, TFF3, CTIF, CDK6, TMEM250, B4GALT2, NDC80, ANO7, TBL2, MED14, HYAL3, DPP9, GSDMA, DLK2, PEBP1, HSF1, LAMA1, CYP2A7, HENMT1, DDOST, KCTD5, BSX, H2BC13, KIF23, TEDC1, CCDC77, PITX2, NT5E, ALG10, SAPCD2, PHB2, NBPF6, ZDHHC15, GABBR2, TMCO2, ZNF707, MRTO4, GNPNAT1, ZBTB12, NUP62CL, PSRC1, MCM2, CENPO, BECN2, PAICS, HSDL2, BEND4, CGB7, PSMA6, AANAT, EIF4H, POLE3, C16orf54, FTHL17, MRGBP, CDRT15, CHAF1B, DDX10, FKBP4, CDX2, NCBP1, POLQ, PAXIP1, DMC1, ZNF671, EMCN, CCDC150, RNASEH1, EIF2A, TFRC, EIF5A, CANT1, HORMAD1, ANXA1, TNRC6C, CHRM1, SAA4, CRACR2A, NCAPG, MYCBP, PLK4, CERS4, CENPE, POLE, JPT2, MUTYH, SLC1A5, KIF19, AKR1A1, TLNRD1, DDIAS, GALNT8, MKRN1, PSMG3, PRMT3, CTSF, GJB7, SEPTIN4, PIMREG, USP1, PABPC1, PDIA4, CCM2L, KDELR2, NEK2, MANF, CCT5, C9, TFAP2C, NIPSNAP3B, TMEM210, PSMD2, NUF2, NDN, CASP2, B4GALNT3, NRAS, CDCA7L, ODC1, GRPEL2, FMOD, ITPR3, FZD8, POP7, KRTAP4-1, EIF3I, CHST10, AMMECR1, A2M, ZNF7, ORC5, TRIP13, XYLB, MAGEC3, TUBG1, UQCRH, SCN4B, ERGIC1, EBP, PRMT5, ZIC2, NKIRAS2, PDIA5, NOM1, THOP1, NAT10, EIF2S2, FOXJ3, MGST1, GRPEL1, CCT8, LRCH2, MCTS1, GRM6, XPO6, GOT2, HSF2BP, SKA1, RRAD, AGBL1, ZFP82, CCNI2, MKI67, RAD54B, KYAT1, MESP2, SLC26A6, SNX8, H2AZ1, AKAP3, PROS1, FAF1, SERBP1, IGF2BP2, HPDL, HM13, GNL2, PPIA, AVL9, CENPA, TRAF2, KIAA0319L, PSMG1, E2F1, SKP2, C8orf33, NOP14, CENPW, ARL15, TOMM34, FCGBP, SMIM10, CCNE2, KCMF1, TCF19, GMDS, ACVRL1, RNF32, SLC35H1, NCAPG2, ERGIC3, YKT6, PCLAF, HJURP, ZNF583, FANCA, GSPT1, SF3B6, RMI2, BOC, PAIP1, DNAAF5, RFC3, CYB561D2, DKC1, CCNJL, POLD1, EMC8, NDE1, H2AC11, HMBS, FBXO43, MZT1, MRPS35, BRCA2, RRAGB, SMPD4, ARHGEF40, POLE2, STYK1, RAD51, UQCC4, SLC31A1, BET1L, NONO, ID4, CDK1, TRIM65, PYCR1, PTDSS1, TMED9, MOCS3, GNL3, FIRRM

Column: Table_5.xls-C_FOXM1_Correlated_genes-Symbol
Caption: (PPARG) which were the most up-regulated TFs in the Gly subtype (Figure 2D and **Supplementary Table 5A**)  Click here for additional data file
Genes (1364): EIF4A3, IFRD2, KRT6A, PDGFA, FOXM1, PLEC, LRRC59, PPIA, TIGD2, HK1, SLC35D4, LRRC31, TIMM8A, SKA3, GALK2, MRPL51, CKS2, NUTF2, JAGN1, IGFBP7, FAM114A2, GUCA2A, AKR1A1, TSHZ2, PHKA1, CALR, TMEM39A, PAIP1, PSMB2, SLC22A23, MORC2, EHF, MRTO4, ISCU, NEMP1, KIF11, SMC2, RUMY4, HRC, LSM4, UBE2V1, CMSS1, TIMCC, ITLN1, TPD52L2, BRCA2, HMGB3, TULP3, CCM2L, KLK15, WDR4, DLGAP5, TFAP2C, ORC6, PLEKHG6, KNL1, CHEK2, CMAS, UTP14A, CENPL, SERP1, BOC, NOP14, SPDEF, POP1, TGM2, CCDC18, RAB22A, BMAL2, TTI1, ZYG11A, ITPR3, METTL23, MUTYH, RPN1, HOXB13, GPRC5C, TRAF7, HCAR3, RHBDL3, GMPS, ZFP30, RUMY2, RMI2, TEAD4, RAP2B, OR4D10, TEDC2, GTF3C2, DNPEP, CENPK, INTS13, CDT1, BEND4, SRP68, NVL, TOP1, SMARCD3, TROAP, XRCC2, RRM1, SLC75A1, KMT5A, NUP205, CDK2, RECQL4, COL16A1, OTX1, PYCARD, MRPS35, RDH16, TAAR1, MRPS22, TM9SF4, FRYL, FFAR2, IZUMO1R, TOMM40, ZFP28, CCDC60, PNMA8B, KISS1, CMTM6, SMIM31, CENPH, ACSS3, ARFIP2, ANXA8L1, TFF3, CHRD, FBXO5, TMEM210, STYK1, KIF2C, PRKG2, EXOC3L2, USP39, UBE3C, ADIPOR2, PYCR3, SMARCC1, RAB27A, USP28, RWDD1, TPX2, PARPBP, WDHD1, MAZ, PTCHD1, TMED2, FGFR1, HORMAD1, KIF19, GALNT8, HMGB2, XPNPEP1, RNF141, ZNF695, TP73, DNAJA3, CHCHD2, CCNJL, GART, BRIP1, WDR25, COPG1, TRAF2, KARS1, STEAP1, RFTN2, GOT2, SPINK14, PLK4, PLPP1, AKAP3, MRGBP, RFC2, PIF1, CDCA4, ITFG2, SEC61A1, YEATS2, PUS1, MAPK6, NUCLEOLIN, TMEM69, B4GALT5, RAD54L, HENMT1, ACSM4, MND1, NEDD4L, PTMA, EIF4G1, DCP1B, AIFM3, RCCD1, MRPS18A, HMMR, TKT, HSPA2, ENY2, MMS19, RNF180, SKP2, POLA1, CASP2, TMEM44, PHGDH, COG4, ABHD11, EGFR, AHCY, ZNF383, KCMF1, E2F4, NAA15, HROB, CYP2A7, NOB1, NUP188, ZFP2, RNF114, MMACHC, CTNNBIP1, KRTAP4-1, STAT5B, NDC80, CMTM7, PDXDC1, ZNF568, CHCHD3, E2F2, SOBP, SLC7A11, TUBA1B, ANXA6, KIF20A, MCM5, CARMIL1, RNASEH2A, NDC1, ASPM, E2F1, CHAF1A, MTMR10, POR, TNRC18, SLC39A11, TFB2M, DONSON, GCM2, BMS1, FOLH1, OR4D6, NEMP2, NEIL3, ZNF354C, B3GNT5, MET, PRB3, SPDL1, CPNE1, RAB2A, SLC6A7, H3C3, PKMYT1, RPN2, CTIF, CDK16, C1orf226, EIF3B, GGH, TLX3, EID1, DNA2, SCNN1A, SPC24, PTPRF, RCBTB2, CCDC34, ESPL1, FBXO45, KPNA2, THOC3, MESP2, DBF4, POC1A, PLVAP, FKBP4, GALNT12, MYCL, DAZAP1, ZP3, STX19, MXD3, TRIP13, CDX2, PRELID3A, NAV2, ZDHHC12, SCRIB, WNT3A, B4GALNT2, GALNTL6, ETV6, NUDCD1, LPCAT3, TOPBP1, UBE2V2, EMC8, C8orf76, BOP1, BSX, PTTG1, SRSF9, GALNT7, SDR16C5, TRIML2, MYRFL, CCT2, RHCG, REG4, THOP1, IGF2BP2, POU6F1, PIM3, RAE1, MRM2, ANO7, MDH2, ZNF215, ANXA1, YBX3, ARMC10, SEPTIN4, FGF9, METTL4, BMERB1, MZT1, BRINP3, NASP, RABGGTB, SPATA2, MFSD2A, HSPE1, GALK1, ELOC, TRAP1, COA7, RNF148, PSMD2, DNAJB6, CDC20, JSRP1, SLC1A5, BZW1, PEX5, INMT, HM13, CPAP, GABBR2, CD9, NMD3, PDF, TMPRSS7, CDX1, PIMREG, LRR1, FAM114A1, CENPI, SET, DIAPH3, DOLPP1, GINS3, JAM3, TCOF1, EMG1, ING4, GPSM2, CEP85, TEDC1, DSC3, LYPD8, HSF2BP, FOXK2, SLC52A2, PMM2, RAD18, NSMCE3, MLF2, OSTC, NUP155, EMD, ZNF367, CDC7, TMPRSS11D, PDPR, NPFFR1, KIF18A, YKT6, H2BC13, SMPD4, ALG3, RAD51, ZNF583, TGFBI, COLGALT1, FAM110A, MASTL, GALNT3, ECT2, S100A16, TRIT1, USP1, RPSA2, FBXW5, ARL15, ADRB1, SUV39H1, SHD, FASTKD4, LIG1, UQCRH, PCSK9, C9orf40, HMBS, CIT, PPCS, USP36, LSG1, SLC35H1, SPATA12, IRS2, PON1, C3orf52, TARS1, HS3ST3A1, BCL2L12, RAD23A, DERL1, NONO, RRAGB, B3GNT7, ESRP1, PRR11, OTUB2, C5orf34, IRX3, RCC2, BEST2, TFAP4, ARMCX1, H2BC11, MYCBP, PLK1, BYSL, EIF3M, DERA, ZDHHC9, MAD2L1, AURKB, LRRC26, TMEM214, CCT6A, DCAF13, IL4R, LRRIQ4, EBNA1BP2, GPR87, HSP90AB1, LPAR5, KCNJ18, TLNRD1, CDKN3, H2AC16, ZNF569, ASF1B, KLHL32, GSS, DLK2, POLE2, FOXJ3, COL7A1, FAF1, SNED1, CDCA8, SF3B6, EIF5A, PDIA6, MIX23, POLQ, TOMM34, CDK1, CYB561D2, CARS1, ADGRD1, KATNB1, ABCA4, NXPE2, GALNT9, DTYMK, HELLS, DHX32, KCNK18, FTSJ1, FEN1, OIP5, MED14, BORA, DPP9, SLC35F2, PSMC3IP, HPN, SSRP1, MYO19, RAD51AP1, HSPD1, TNS2, TMED9, RFC3, DSN1, CCDC174, GPN1, NUP62CL, MIS18A, CSTF2, LMNB2, DEPDC1, OR51A7, TRAIP, AGO2, CDCA3, CCL24, DNAAF5, PPAT, CENPO, PRKDC, RNASEH1, RCE1, YWHAZ, ID4, KDM5A, MSH6, OPRK1, PYCR1, ALYREF, CLSPN, RBL1, MAGEC3, DAZ2, RUVBL1, CYC1, MTBP, NCAPG, PRPF4, NAT10, CCT4, RSRC1, ERP44, TPBG, DDOST, ZDHHC13, RARS1, DPH2, KLK12, CCT5, DISP1, LAS1L, KRT5, UTP4, CPQ, MRPL37, RRM2, ARRB1, NUF2, ZWINT, MAPKAPK5, SPAG5, AP3S1, POLA2, TUBA1C, NOP2, LIN9, NUP37, PPP4R1, DNAJC9, ZNF570, CANT1, RYK, GID8, PRODH, MAF1, INSL4, ST3GAL4, DNAJB11, MAGOH, HID1, NCAPD2, TIMMDC1, MRPL17, BHMT, NFATC2IP, IGFALS, GPR37, AGAP3, SLC25A13, SNX8, AGBL1, ASCC1, FANCD2, ZNF454, APOBEC1, LDHA, AANAT, FSCN1, TRIM28, APOBEC3B, GRM6, ANKRD30BL, MS4A15, SASS6, KRT18, LIX1L, WBP11, MYADML2, ATAD2, PDIA3, MANF, XRCC3, RAI2, ALG10, RHBDF2, ST6GALNAC2, MED30, HHIPL2, C12orf57, PSMD3, MAP2K3, CENPE, GTSE1, ZSCAN26, FIP1L1, NBPF6, SPICE1, CELSR1, TPI1, CENPW, SNRPB, IDH2, EMCN, NOM1, PYGL, CLDN12, XK, IFT140, USP5, DNAJC2, KRT74, IRF6, GAPDH, PSMA4, PHRF1, HNRNPAB, PSMC3, FAT2, ATXN2L, TMEM39B, IQANK1, PRIM2, RCN1, ZNRF3, C8orf33, TICRR, SPINK4, CCDC150, PEDS1, RMDN2, TNFRSF1A, USP51, INTS14, PGAM5, FCGBP, CDC6, CAPNS2, ACOT7, TBC1D31, TOP2A, NTF4, CLCA1, SYCP2L, GTF2F2, BCAS1, MCM6, S100A2, GDE1, TCF19, RNF32, TMED3, ABHD17B, CHAF1B, MRPS10, TBL2, GRXCR2, EFTUD2, MRPL15, TNIP2, RIPK4, ERCC6L, MTHFD2, OR6K2, CEP68, RCC1, PTBP1, SLC17A9, ACVRL1, SMPD1, WDR62, GRK2, CERS4, PUM3, CCND1, ATP2C2, TBC1D2, PRMT5, ZNF598, KIF20B, LRCH2, GLRB, CLMB, ZNF7, MRPL13, AURKA, DCLK2, POFUT1, YARS1, PLEKHG3, BUD23, CEP55, FAM181A, A2ML1, ANXA8, ANO10, SGO1, LRPPRC, MTCH2, PCLAF, GJB3, CHEK1, SRI, DHFR, DSCC1, MTFR1, PRIM1, TTC7A, HSDL2, TXNDC5, MAP3K12, ZNF25, ITGB4, CHD4, GINS2, CDCA7L, SEC61G, CENPF, TRIM72, RBMX, SGO2, ESX1, TFRC, DLG5, ARL9, PRPS2, ZNF853, OTX2, NT5E, RFC5, FIGNL1, RAMP3, POLE3, HAT1, CDRT15, MB, NAP1L3, ZWILCH, ATAD5, CENPA, PPIH, MSH2, ORC5, TTK, NUSAP1, ITGA3, ANKK1, TYMS, LPIN2, RHNO1, TGIF1, KCTD5, MKI67, RPL10L, NUP62, BRCA1, C16orf90, GSDMA, STK31, B4GALNT3, GNL2, ATN1, RAB3D, DDX11, BZW2, EARS2, TK1, EIF2A, PPIE, SLC6A9, CHST5, TBX10, EXOSC2, CTSF, KIF24, PAXIP1, SRSF8, CLDN3, HPCAL1, NDUFA9, SHCBP1, SCLT1, UQCC4, ZNF329, EFL1, TMEM221, PSRC1, ANO9, NANS, TNRC6C, ESRP2, CCT8, DRC9, SACK1H, PKP1, YARS2, TFG, PABPC1, IRAK1, MYBL2, BCKDHB, CAD, PHB2, SIAH2, SMIM10, BCAR3, ZNF582, TM7SF3, PSMG3, BLM, EMP2, ANO2, SERBP1, PLGRKT, MCM8, CSE1L, UBE2C, GANAB, PAICS, GCSH, LMNB1, GJB7, CRACR2A, ZNF835, CUL1, SND1, LGALS4, NIPSNAP3B, NKIRAS2, ABITRAM, ZNF341, ALG1, CDK6, CPSF4L, PDIA4, KIFC1, ZNF527, SYT10, HJURP, CCNF, FTCDNL1, DDIAS, DRP2, SLC5A3, IQGAP3, SHARPIN, NXPE1, TXNDC12, PKD2, CGB7, CLRN3, RIBC2, MIA3, ENTPD6, KDELR3, NISCH, ARL6IP6, DARS2, PPIB, SLC26A6, RAD21, RRAD, GNE, ANKRD6, ASB17, MMS22L, HPDL, CREB3L1, KDELR2, NSD2, DDX10, PDHX, BUB1, PFKFB4, NXPE4, MTFR2, RPRD1B, ZNF671, CLEC2A, REP15, ZFP64, NAALADL1, UBE2T, GJA8, ARHGAP11B, ZNF879, ZNF282, ALDOA, HYAL3, TRIML1, REEP4, PITX2, SMC4, CYCS, RAN, BRIX1, BIRC5, MRRF, USP31, MCM10, ZFTA, RALY, CKS1B, WNT5B, MGME1, RASD2, FHIP1A, KIF23, SLC46A3, MKRN1, FAM111B, RACGAP1, MYL12A, ODF2, MEAK7, DHODH, RAB15, CKAP2, DMC1, UBE2S, TIGAR, NCAPD3, CDC25C, ZBTB47, TFAP2A, H2AC11, ATAD3A, TAPBPL, MRPS6, NDN, MUC12, AVL9, OR4E1, ZFP82, TONSL, TYW1, ARHGAP11A, AGR2, NFE2L3, SPIN4, ERGIC1, PRMT3, PRC1, CLDN7, MOCS3, KIAA0319L, NECTIN1, TESK2, SLFN13, SH3TC2, E2F8, ERC1, CABLES2, VDAC1, RAD54B, SAA4, WDR76, ANLN, STYXL1, FFAR4, PSMA6, CCNB2, ZDHHC15, GP9, KDELR1, GRPEL2, POLD1, SLC2A4RG, IL36RN, MAN1C1, NUP85, TIMELESS, MTERF3, DPM1, EIF3I, CKAP4, SHE, ATIC, ICAM5, SLC38A1, ODC1, PARD3, NUDT15, CHRM1, EIF2S2, OSER1, PRPSAP1, CAMK1, TMEM89, NUDT1, COPB2, MCM7, SYNGR2, KIF4A, ZNF135, TUBA1A, GINS4, GNA15, FANCA, PSMD14, TAL1, LSM5, HES2, STRAP, NDRG2, INCENP, CASK, MCM4, TUBG1, PLXNA1, PARP11, HDGF, COPS7A, CKAP5, CCNE2, EME1, CHST10, PCNA, E2F7, C16orf54, KIF18B, DTX2, DDX27, DCLRE1B, MEIS1, TNPO3, SH2D5, KRT20, LAMA1, KYAT1, PABPC3, CKAP2L, ZSCAN18, PSAT1, NOA1, GAGE13, PRICKLE3, SHMT2, CDCP1, RFWD3, MGST1, PUS7, ZNF660, CDC25B, BOLL, ORC1, ARL4A, FZD9, AIMP2, SF3B3, ZMYND19, COQ2, PSMA7, FIRRM, AMMECR1, FANCI, SRP72, YBX1, RIOX2, PLOD3, SPSB2, SNX5, POLE, ATOH1, SLC31A1, INTS1, DTL, TRIM65, STIL, JPH1, CTPS1, SMS, BEND3, KIF14, PEBP1, AFMID, TMEM184B, ERGIC2, PDE1A, PTPRE, SMCO2, FAR2, WIPI1, RNPS1, VRK1, RBFOX1, YRDC, ERGIC3, B4GALT2, FAM8A1, HMGN1, PPM1G, SLC39A8, RPA3, GMDS, CIB4, NEK2, PROS1, ESYT2, ACTL6A, GLI1, GMPPB, BFSP1, MRPL30, CDCA2, CCNB1, FAM221B, HSF1, AFAP1, PRELID1, ZW10, MOCS1, TECTA, CCDC192, MCTS1, HCAR2, MAGOHB, EIF3H, DHX15, ST6GALNAC1, MICAL2, PRKN, CENPN, FZD8, XPO6, STIP1, PBK, LHFPL7, POP7, CBX2, SERPINA2, NUP93, IER5, SAPCD2, PPIL1, NRDC, CCND2, RUSF1, SNRPA1, CBX3, ENO1, ZBTB12, GAR1, RANBP1, CSNK2A2, EXO1, EIF2AK1, RFT1, NOC2L, HASPIN, C1orf74, UGT2B7, EBP, NCAPH, FTHL17, TBC1D7, ASPH, PSMA5, HMG20B, MCM2, UBN1, SCN4B, DKC1, WFDC3, RAD52, TNNI2, FAM3D, CPSF3, UNG, PUF60, MTHFD1, NSUN2, PMAIP1, EPHB4, MELK, H2AX, SLC39A7, TNFSF12, TBXT, GNPNAT1, LTBR, PLP2, ZNF707, ZNF154, NPM1, C9, KNTC1, BET1L, NCBP1, FMOD, DYRK4, ACSS2, MRPL3, IZUMO2, FBXO24, BHMT2, EIF4H, POLG, ADGRA2, RDM1, EYA2, ADGRE5, ZNF384, B3GNT6, TMCO2, RUMY3, CDC45, PKP2, RBBP8, ARHGEF40, SMARCA4, ABCF2, ATL2, SLC35A2, CCNA2, FANCE, RBBP7, MYL12BP2, C1RL, CACNA1F, AKNAD1, H3C2, NIF3L1, FBXO43, FERRY3, STK35, NUP54, KNSTRN, NCAPG2, CCDC83, HRH1, A2M, HNRNPA2B1, CCDC77, SEC16A, CDH7, CNTNAP2, ANP32B, MUC2, POLD2, GNL3, NAA50, SEC13, PTPN2, MT1B, JAZF1, METAP1, FANCB, RNF26, TERT, GRPEL1, TESMIN, CIP2A, ZIC2, GRHL2, UHRF1, DOP1A, AUNIP, TMEM132C, DDIT4, NRAS, RUMY1, SP5, HTATIP2, GSTM5, DROSHA, CDCA5, CNTN4, PSMG1, TPSG1, MOGS, BECN2, GGCT, HGH1, ESCO2, CDC25A, CCNI2, PSMD7, KIF22, PDXK, MED8, CMIP, ZGRF1, FBXL14, TUBB4B, SAAL1, GSPT1, EZH2, IL31RA, RRP1, ERFE, TMEM250, ZBED3, XYLB, NDE1, GUCY2D, CD81, H2AZ1, KIF15, PTDSS1, H3C12, IARS1, GINS1, BUB1B, GNG7, SKA1, CENPU, ORM1, PDIA5, CALML3, PSMC2, OTUD7A, ABCE1, RFC4, RAB11FIP2, PHF5A, XPO5

Column: Table_8.xls-B_MS_Data-Unnamed_0; Table_8.xls-C_Differential_Analysis-Unnamed_0; Table_8.xls-D_Significant_Trend-Free-circulating_proteins_Before_ChemoTherapy_BCT; Table_8.xls-D_Significant_Trend-Free-circulating_proteins_After_ChemoTherapy_ACT
Caption: analysis of free circulating proteins in sera from a cohort of 31 PDA patients (**Supplementary Table 8A**)  Click here for additional data file
Genes (298): CCL14, VASN, ITIH1, NHERF1, FLNA, S100A8, CHL1, AKIRIN1, ATRN, KRT10, LAMP1, SERPINF1, HGFAC, GOLM1, F5, C6, TPM4, EFNB1, COL6A3, C3, RANBP1, CADM1, GPLD1, DIS3L2, SELL, SERPINA4, ALCAM, TREML1, SELENOP, ADAMDEC1, CTBS, ITPR2, CRP, CD48, NEXN, PROC, BTD, MCAM, CTSD, ALB, LRG1, HP, NPC2, C9, PROS1, ORM1, PDE4DIP, IGF2, LTF, CDH2, AMBP, ORM2, SERPINA7, TF, C8G, HLA-A, HBB, F2, ICAM1, CDK5RAP2, CFL1, OAF, GSN, C4A, CHGA, HBA2, SIRPA, PLG, B2M, PTGDS, PRG4, PVR, SERPINA1, GP6, MAPRE1, PON1, PARK7, FCN3, ACTB, ICOSLG, HDGF, ABI3BP, HPR, SOD3, RBM8A, HNRNPA2B1, CST6, AZGP1, SIGLEC14, FCGR3A, KNG1, CORO1C, IFT88, KRT1, ESAM, ATF6B, PTPRG, OXSR1, NEGR1, TTR, PIK3IP1, KRTAP19-8, GP5, EIF4H, CLU, RNASE2, SPARCL1, SCGB1A1, MASP2, KRT6B, CEACAM5, APOH, DBNL, PTPRJ, LUM, HRG, SH3BGRL3, A1BG, CFHR5, TMIGD3, SELENBP1, B4GAT1, PTPRM, TPI1, HBD, CALR, C8A, IGFBP2, PPIAL4A, LSAMP, ICAM2, AHSG, ITIH2, SOD2, TMEM106C, ITIH3, CST3, MERTK, GPX3, HAVCR2, IGFALS, IGFBP4, SIRPB1, SERPIND1, CFP, LCP1, MTPN, ITIH4, CD5L, VASP, GUCA2A, PLGLB2, TIMP1, APOB, HABP2, ACTG1, GC, ANP32A, CD14, AGT, CD300A, CA1, CFH, APOE, FGG, ECM1, NTRK2, C1S, ACTMAP, SIGLEC5, UGGT1, SPARC, DBH, CFHR2, TAGLN2, C1RL, CD163, MASP1, CPEB1, F9, PACSIN2, DPEP2, IGLL5, MMRN1, JUP, PLXDC2, LTBP1, IGL, CEACAM1, HSPA8, CFHR1, RINT1, SERPINA6, PF4, CD44, QSOX1, BST1, OSMR, PEBP1, PRDX6, SERPINC1, C1R, SERPING1, PROCR, FCGR3B, PGLYRP2, RIOK3, PDLIM1, IGFBP7, TUBA4A, PPIA, F7, CACNA2D1, JCHAIN, HNRNPA1, YWHAZ, NRP1, SELP, C4B, FGA, LMAN2, CFD, SERPINA10, LBP, FGL2, KRT17, CRKL, LAMA3, CD59, ADAM9, SPINK5, IGFBP3, PI16, CDH13, COTL1, APOF, KRT2, MYLK, CPB2, FGFR1, APOA2, APOM, DAG1, SHBG, CUTA, PPBP, DSP, LYPD3, GDI2, CP, NTM, OSCAR, SOD1, VNN1, EFNB2, LCN2, TARDBP, APOA1, F12, PRDX2, HPX, BLVRB, NECTIN1, AFM, KRT14, FETUB, RBP4, PRNP, NUP37, TXN, ADGRE5, TLN1, PFN1, VSIG4, ARHGDIB, KRT3, MST1, CLEC3B, CAP1, CFI, LYVE1, CFB, LSP1, VCAM1, VTN, C4B_2, DSC1, F10, SERPINA3, XPO6, MPO, LCAT, SERPINF2, MSLN, CAST, MBL2, CDH5, C2
